Paper: PMC10987549 (part 5 of 13)
Gene lists read by software from the paper's tables and supplementary files (Rummagene). Names were converted to human gene symbols, whatever the organism studied; row order is not kept.

Column: 41467_2024_46540_MOESM7_ESM.xlsx-SMC1-gene_1
Genes (784): SLFN11 GLS TUBA1C ARL6IP5 METTL26 JAK1 CCN1 SERF2 VAMP5 GNPTG FTH1 ACTN4 IFI27 TMSB4X DKK3 YPEL2 KLF2 HSPB6 EIF2AK4 NINJ1 ID1 UQCRQ PCBP2 CCL8 TGFBI METTL9 PSMG2 N4BP2L2 SLX9 ISYNA1 ZNF331 HSF1 SNAPC2 FNBP4 ARL5B SDCBP PSME2 YBX3 UBR1 HSP90AB1 CCDC3 RAB18 ATF3 MYH11 BANF1 SPG21 TOMM6 LY6E MIF4GD PIP5K1B EIF6 SORBS3 COPE DYNLT1 HSPA8 FABP4 MRPS26 COXFA4L2 CHD1 LRRFIP1 MAF1 PTOV1 SEC61G HEXB SMNDC1 YBX1 HAGH FAM50A CRTC3 NXT1 MAP1LC3B MRPS21 TFPI ACAA1 CAP1 COL3A1 RHOC RAC1 CAPZA2 VPS25 EMD ATP1A2 HSBP1 GLUD1 B3GALNT2 PSMA2 EBPL LRP10 ERRFI1 GTF2H5 VCAM1 COX5B SEPHS2 IER2 PHF1 GADD45B ANXA11 MYL12B MGST3 SEC61B SUSD5 ATOX1 NDFIP1 FN1 SNU13 GTF2B ARMC10 GTF3A TRAPPC5 SPAG9 POSTN FKBP1A CREG1 TAGLN FKBP9 SNRPE CALM2 PSMA3 ARHGAP10 CHCHD5 MTRF1L MYL12A POMP RNF187 KTN1 MT1X DCTN1 ATP6V1F ATP5PF MYDGF HMG20B SLC25A24 BAG3 SYPL1 APOE RAN ETS2 BCAM IGFBP5 PCBP1 HSPA1A MIMS2 RBPMS2 TSC22D1 EGR1 RAB5IF POLR2F SIGMAR1 TIMP3 MZT2B SLC25A25 PNPLA2 ITGA8 EIF3F CCL2 MPG RNF115 TRAP1 TMBIM4 AVPR1A COL1A2 MYO1B YY1 CAST IL6ST THBD MYL6 TOB1 ZNF580 VASN CDC50A DYNLL1 CPM LRRC47 COX5A IL32 LAPTM4A PSMA5 RB1 TNS1 GLRX5 PRDX1 NENF MGP EIF5A HTATSF1 HIGD1A REST FMO3 IFITM3 FN3K C11orf96 SPTSSA SRSF9 RCN1 ARPC3 HES4 HNRNPUL1 RALY KCNA5 PGF ZYX AKAP1 OSBPL1A KAT8 TUSC2 RNASEK MAP1LC3A EIF4E FZD4 DCN CD59 NR4A3 EIF3E REEP3 CHMP4B RDX ALAS1 EVA1C COX6A1 CYP7B1 TSPYL2 COL6A2 PLEKHG3 P4HB RRAGA STUB1 DAD1 SUB1 TPPP3 DNAJB9 DNAJB1 ATP6AP1 TXN CALU GAPDH PALLD HNRNPU TLN1 PSMA4 GAMT ACADVL ZFYVE21 ARLN SLBP TTC3 CRTAP ARHGAP29 NDUFAF8 IFITM1 MED31 C11orf98 IRF1 HSP90AA1 PRELID1 OR51E1 CUTA RBX1 CLTB PPM1G NDUFC2 SPARC SRSF4 SSU72 NFE2L2 MYLIP CXCL12 ADIPOR1 ZNF141 ZFAND6 LRRFIP2 PRMT9 SLIT3 ESAM SYNGR2 SELENOP RGS16 CAMK2G CAMK1 CDH13 PTGES2 KLF11 NIPSNAP3A IL6 JUNB SH3BGRL3 ELAVL1 KLC1 RHOA MORF4L2 GADD45GIP1 SENP6 S100A4 TIMP1 BTG3 IDS DESI2 NFKBIZ UBE3A SEC11A CSRNP1 ARF5 B2M MAT2A POLD4 HEY2 DDX17 SSPN ITPA PSMB2 VPS4A C22orf39 MAFF LBH HACD1 SUMO2 SOCS3 TMEM183A SKP1 YWHAH C12orf75 TRIR GLDN BCL7B MYO1D SURF1 ATP5MC3 NNMT HEBP1 LRPPRC RAB4A WASF2 REXO2 ATP1A1 TOMM5 SNX3 ZFAND5 RASD1 VPS29 CFL1 TLE1 ANGPTL4 UBE2N RNF11 MT1A PPIB SF3B5 CD151 EPN1 HLA-C FLNA ACTR3 CLMN CNN3 BTG1 LSM7 HYI CTSF LSM3 PRDX3 LYSMD2 PDIA3 SERP1 CFD TMSB10 JKAMP ATP6V1G1 PPIA NAXE TRAPPC1 CKB NR4A2 ARPC5 PRXL2C ASPH PEBP1 COL5A2 DACT3 CCNH ANXA5 KCNAB1 CISD3 PGRMC1 CCDC85B PAIP1 H4C3 ITIH5 CDS2 GUK1 UBB NDUFA11 SPRR1B MTLN PRRC2A RCN2 LSM5 ETV6 TCEA2 MAP3K7CL CPE ADI1 LAMTOR5 OLFML2A FOSB GSTM1 UFM1 SLC25A11 C15orf61 H1-0 ZNRD2 NPY1R S100A3 APOLD1 MYC LMNA ADAMTS1 TUBA1B ATP5MF PPP1R15A NTRK3 CDC42EP1 DEK TMOD1 ANP32B ITM2B HSPB1 ALDH2 FBXO32 ILKAP CDIPT ATP1B2 GRB2 NME4 LGALS1 JUND ZNF503 MAP3K20 ESD EIF3K LDOC1 AKIRIN1 TBCA CDC42 GNB2 PDLIM3 CD55 CASQ2 TMEM47 HOOK2 FKBP8 CCT8 TOB2 POLR2K ATP6V0E1 B3GNT2 AKR7A2 CST3 C1QBP SMARCB1 RASL11A MYH9 SNRPG PTMS CHCHD10 VPS28 CAPN2 ZNF511 MICU2 GNG10 GUCY1A1 PI15 SUMO1 GRINA FAM162B CRYAB CALM3 TSPAN3 UBC CAVIN3 FAAP20 STMP1 SBSN ATP6V0C CXCL2 HLA-E CYCS PITHD1 C5orf24 CIAO2B SLC25A1 NKD1 UBE2D2 UAP1 RABGGTB USP22 BAG1 CD248 TFG RASL12 NFKBIA MFGE8 TNFRSF1A FNTA ARHGEF17 CCNL2 PPP2CA MEF2A SARAF ST6GALNAC6 PFN1 ACTN1 SBSPON TNFSF12 COX7B KLF3 IGFBP4 CD47 LGALS3 CEBPD IFITM2 THRA KRAS GEM KLF4 BTG2 PMP22 PSMD7 CHLSN MTCH1 REL ANXA2 FXYD5 PIK3R1 CCND1 NOP53 LMOD1 ERH KNOP1 AEBP1 HMGB1 CYBA CYC1 CHURC1 NME1 MCL1 PSIP1 SLC4A7 TSC22D3 H2AZ2 CEBPB APRT FSTL3 SMCHD1 EFHD1 IFI16 PGLS LDHA GLA FKBP4 S100A6 TTLL7 NHP2 OSTC ARF4 ANXA1 PHPT1 IER3 MCUR1 NDUFS5 CD99 NIPSNAP2 PDLIM2 JTB UBA52 EIF4A3 TNS2 EGFL6 NSD3 NUP98 ARL5A SERTAD1 H3-3B TM4SF1 JUN ATP5MC1 ISCU VPS37B AOPEP SF3B6 DNAJC27 HINT2 XBP1 PHLDA1 ATP5F1D CIB1 RALGAPA1 COX7A2 ITGB1 EFEMP2 ENDOD1 ZFP36L1 CNIH4 GRSF1 CRISPLD2 SRP14 TMEM160 HMGN1 MIF HIKESHI CDC42EP4 TSEN34 TUBB PLEKHO1 SRRM2 TUBB6 FBXW11 CSTB RHOB ARPC5L IGFBP7 SNX9 BCL7C PDCD2 GSN IAH1 CDKN1A IFNGR2 COL1A1 SLC25A39 GPCPD1 SERPINH1 SQSTM1 ZMPSTE24 MORF4L1 CH25H UBE2E3 H2AJ HINT1 MZT2A RAB13 PSMA1 RHEB GSTP1 CASC3 RNF130 ACTG1 PPP1R14A ATP5MC2 UBA2 NOL7 PPP1R15B TBC1D1 ZFP36 EI24 RCSD1 PYURF S100A11 FILIP1L LSM14A HOPX UQCRFS1 MT1M NGRN NDUFB2 DDX42 HERC2 EGFR TNFAIP3 CLIC1 COPRS CLU MIDN SELENOW THY1 PPDPF STAT3 TNFRSF12A AHNAK DNAJC1 CCNL1 SPECC1 BCL3 TMEM50A ZNG1A KDELR2 CDH6 SEPTIN4 RCAN2 CYSTM1 UBE2J2 BRWD1 CCN2 CFAP97 GAS6 DYNC1H1 ODC1 SUN2 CD9 CALD1 COL18A1 POLDIP2 REM1 GCSH NT5C TOMM40 SLC7A2 RSF1 EIF4A1 RRAD NOP10 AP2S1 SEPTIN7 TMEM165 SUDS3 TIPARP TGFB1I1 POLR2L C1R HP1BP3 HOOK3 CNIH1 MMP24OS INAFM1 LGR5 MRPL41 LAMP1 COX6B1 ENO1 PLP2 TMEM263 MRPS34 ACAP2 SRP68 HSPB2 SHARPIN SORBS2 HSPA1B ANAPC11 ATPAF1 EMP3 PPP1CC AFF4 SORT1 PER1 NUMA1 AFG3L2 MICOS13 MGLL TPI1 ARL6IP4 APP GDI2 NTRK2 CAV1 WDR83OS RBM17 PLAC9 BHLHE40 LIX1L TAGLN2 NR4A1 ECRG4 PSMB3 RANBP1 KLHDC2 AOC3 MAP3K8 UBE2D1 SPCS1 H3-3A NT5C3B IDH2 AK3 TMEM51 NAMPT ZFP36L2 ZC3H6 NRIP2 VPS13D POLR2J NCOR1 EPN2 ENY2 DPP7

Column: 41467_2024_46540_MOESM7_ESM.xlsx-SMC1-gene_2
Genes (267): PLAC9 CHLSN TM4SF1 CLU FXYD5 IFITM1 HSPA8 TIMP3 LDHA CLMN LAMB2 EMD SBSPON BAG1 FTH1 C1QTNF1 EGFL6 RNF130 NEURL1B PRSS23 RALY B2M GAS6 SORBS3 CPE DSTN TMSB10 ITGA8 CALM1 PRKAR2B ITIH5 SH3BGRL3 CD99 LMOD1 MZT2A ZNF503 MPG FBXO32 CST3 NUCLEOLIN COL6A1 AEBP1 DNAJB9 FAM50A FLNA SELENOM DDIT4 RCN2 NNMT MFAP4 SPARCL1 NRIP2 CCDC85B LIMS2 DNAJB4 FOSB RBPMS2 CHCHD10 HNRNPDL GAMT SYNGR2 GEM KLF4 ZNF580 RHOB INAFM1 PRELP EFHD1 SYNM HMGB1 HSPB6 LAMA5 CCN1 RRAGA TNS1 HSPB1 HSP90AB1 TMEM160 SQSTM1 DEK CTSF FOXS1 MRPL41 EHD2 ERH PSME2 CHMP4B MTCH1 NME4 COL12A1 ITM2B ATP6V0C PGF TRIR SORT1 CSRP2 ADIRF COL18A1 YWHAZ H4C3 CCDC3 ISLR COL14A1 DKK3 PRDX1 ARPC5 MCAM TBX2 CD59 PTOV1 ARGLU1 CRIP1 ALDH2 ESAM HTRA1 COX5A DNAJB1 H3-3B SLIT3 ITGB1 SNX3 ANXA11 CD81 SLC2A3 DDX3X MAF1 OLFML2A YBX1 CKB CRIP2 PRELID1 HOPX GLDN YWHAH IFITM3 TSPAN3 ARHGEF17 SYNPO EGR1 HYI UAP1 SEPTIN4 SOD3 PTMS NDUFAF8 ZFYVE21 DNAJC27 AHNAK CABIN1 IL32 HSP90AA1 NOP53 LRRFIP1 NOTCH3 PPP1R14A FOS NDFIP1 LRP10 HSPA1A KLF2 HES4 ZFP36L2 SELENOK HSPA1B GSN TUBA1C ATP5F1D TGM2 RSRP1 GNB2 IGFBP5 RGS16 GADD45GIP1 ELN ACADVL ADRA2A MAP1LC3A LMNA SMTN SRSF2 NCOR1 RAC1 PCBP1 RBPMS UBB HSPD1 MICAL2 MGP COX7A1 PFN1 AKR7A2 ISYNA1 KTN1 ANP32B NTN4 SEPTIN7 NBEAL1 CYB5R3 OLFML2B CRTAP RASD1 CYC1 GNAS NT5C PCBP2 ACTN1 MYO1D GUK1 SERPINH1 RAB31 RERGL BCAM SERPINF1 NENF RASL12 MFGE8 CCND1 HSPE1 MYL9 BST2 DUSP1 DEPP1 HCFC1R1 DNAJA1 HAGH FKBP8 S100A11 NME1 ZYX PCSK1N JUNB MYH11 ARHGAP29 EPN2 STUB1 UQCRFS1 PDLIM2 CLTB ODC1 TMEM47 RCAN2 IER2 ZNG1A FAAP20 LAMP1 CTSC CAMK1 HSPH1 SUSD5 C1QTNF2 PDLIM1 C5orf24 ATP5IF1 UBA52 GSTM1 TINAGL1 PNPLA2 CCN2 C1QBP TIMP1 PALLD SOCS3 IGFBP7 TGFBI HSPG2 CRYAB ISCU

Column: 41467_2024_46540_MOESM7_ESM.xlsx-SMC1-gene_3
Genes (107): MGST3 FTH1 ATP5F1D MT1X CHURC1 FN1 APOE MRPS6 CD74 ILK CALML5 HCFC1R1 MUSTN1 HLA-C OLFML2A ENTPD3 FOXS1 MYL6 ACTG1 CD151 GUK1 LGALS1 CST3 CEBPD COL6A2 SERPINI1 SPARC SELENOW COXFA4L2 LAMB2 COL1A1 CAVIN3 EMP3 NDUFS5 JAG1 SDC2 PRELID1 NET1 SUSD2 ISLR ITM2B SPRR1B DSTN COL6A1 OR51E1 PDLIM7 CD81 ELN PHLDA1 MYL9 NPY1R S100A4 CRIP2 PDIA3 BCAM IGFBP4 CCDC3 SERPINB5 HLA-DRA SOD3 DNAJB1 NFKBIA SGCA ACTA2 HSPA1B EIF5A NOTCH3 EGFL6 BGN ITIH5 MAP3K7CL HMGN3 COL1A2 MGP GSN PFN1 SERPINF1 COL18A1 RTL8C CRYAB CD59 HSPA1A CRIP1 CALML3 C1QTNF2 IFITM2 COL14A1 ATF3 TMSB4X CSRP2 CAV1 DBNDD2 RERGL POSTN PHLDA2 COL3A1 CPM SNCG SBSN C1QTNF1 SYNM IL32 TAGLN TIMP1 UBC TGFB1I1 ADAMTS1

Column: 41467_2024_46540_MOESM7_ESM.xlsx-SMC2-gene
Genes (307): PPARG PDGFRB TSPAN5 NBL1 KLF2 PMEPA1 CCN2 TIMP1 MYO1B SH3RF1 LBH PLPPR4 CHCHD10 ZBTB16 VAT1 TIMP3 RRAD TPI1 FKBP9 ELOB NR2F1 ISYNA1 ATXN7L3B LGI4 S100A11 CXCL3 DDX3X ANP32B PTMS FNBP4 SEPTIN7 FTH1 FHL5 AGTR1 TLE1 SOX4 PROS1 BAG3 HAS2 ITM2B CEBPD ITM2C CFD FILIP1L IFITM2 RCAN2 NFKBIA CH25H LRRCC1 LMOD1 TNFRSF14 ADM FAM120AOS HES4 PIP5K1B FHL1 TGFBR2 CCL2 FRZB HLA-B TMEM119 NPDC1 EGR1 CYGB ZFAND5 CADM1 CCDC170 BIRC3 MAP3K8 PTMA MAP1LC3A UAP1 POSTN GTF2E2 ACTB LGALS1 PITHD1 USP22 EPS8 NFKBIZ RASL11A MARF1 DSG1 CFL1 SLC38A2 CD59 RCSD1 DSC3 NENF MAT2A BTG2 TSPYL4 GADD45B MEF2A RNF130 IFITM3 RCN2 SERPINB4 SNX9 COBLL1 RGS16 SELENOM CSF1 AFF1 SLC7A2 TTC19 LHFPL6 NDRG2 HEBP1 DIAPH2 SESN3 FAM162B AMOTL2 FGD4 EBF2 TJP1 PDCD2 ALPK1 TET2 THRA CREG1 TNFAIP2 MAP3K20 CCDC14 COL21A1 CSRNP1 TNS1 NAALADL2 IRF1 SCN4B ARHGAP29 ADRA2A LMCD1 SPART PRELP DPY19L2 SRPX CD44 PDK4 JMJD1C EVI5 INAFM1 TMEM43 ITSN2 S100A10 CRTAP ACTG1 SQSTM1 ANKRD12 CDH6 FRMD3 JAK1 AVPR1A MYO10 FAM13C ATF3 REST COL25A1 GSTM2 TMSB4X ECRG4 ADH1B MAMDC2 PSIP1 IGFBP7 PHLDB2 CPT1A MYL6 COL6A1 ETS2 SCARB2 NR1D1 TNS2 INPP4B HMG20B TAP1 MFGE8 FKBP1A PARD3B PIK3R1 SNRK MIF PCBP2 PPIB ARHGAP42 ATP1B2 PRXL2C CCNL1 GEM RNF10 TSPYL2 GRID1 EGFL6 ANXA2 PLSCR4 PTGER4 DOCK11 DMTF1 CD46 BMPR1A NAPRT IL6ST DSE CTSF SMCHD1 NME2 APP SLC25A33 TBC1D1 GAS6 DNTTIP2 ABCC9 NFAT5 VIPR1 BMP2 HLA-A SRSF5 ARL5B HLA-E MAP1LC3B ANGPT2 LDAF1 EPN2 CCL26 EPB41L2 CPE ADGRF5 TNFAIP3 KLC1 CCNG2 SASH1 SSTR2 NTRK2 CDC37L1 ARHGEF17 SELENOP TACC1 NAAA RCN1 NUDT4 AOC3 BAIAP2L1 UVRAG RAB13 RNF11 IL13RA1 KMT2E TMSB10 SERF2 SORBS2 EZH1 KLHDC2 PRKAR2B SORBS3 LDB2 RERG MYC IGFBP3 STXBP6 HYI SYNE2 TTC14 GPNMB TMOD1 IGFBP5 COL6A2 ASAP1 TSC22D3 RAC1 NCOR1 ARHGAP10 ENDOD1 ZNF25 PER1 ZFYVE9 ZNF703 AKR1C2 APOE RAPGEF5 REV3L FMOD PEAK1 FABP4 PPP3CC FGF13 ZNF511 SH3BGRL3 INTS3 TMT1A B3GNT2 ZFP36L2 CXCL12 UACA LAMP1 FKBP5 PPIA LUC7L3 CXCL2 PELI1 TBX3 CLMN AHNAK SOX5 PSD3 ITIH5 ACAP2 CLSTN2

Column: 41467_2024_46540_MOESM7_ESM.xlsx-SMC2-gene_1
Genes (430): RNF115 RELB LRPPRC FKBP4 RBM17 CD59 JAK1 BCL7C PPIA CAST CUL4A ZNF580 GRINA METTL9 S100A11 HAS2 MYL9 GRSF1 DYNLL1 RDH14 FAAP20 PTMS NIPSNAP2 ZNF385A LGALS1 CD248 KDELR2 CD36 DKK3 HMGB1 SSPN ATP1A1 TGFBR2 ZFP36 NSD3 CYC1 TRAP1 RHOBTB3 C1QBP ISCU WTAP UBE2E3 SMOC2 EDNRA TIMP1 CYGB KLHDC2 EMP3 TBCA SNX9 RASL12 SOCS3 ARHGAP29 MMP24OS FOSB EGR1 BTG3 MYL12B AFG3L2 RCN3 SURF1 NFKBIZ GADD45GIP1 IFNGR2 ADRA2A U2AF1 SRRM2 SMAP1 UBE2D1 OSMR ANP32B TIMP3 COTL1 HSP90AB1 OSBPL1A RANBP1 GCSH CRYAB GNB2 PYURF HEBP1 IL6ST NFE2L2 COL3A1 SORBS3 TMEM176B SLC25A1 KTN1 PMEPA1 FN1 SUMO2 SMCHD1 RCN1 PFN1 MAP1LC3B MGST3 B2M EFEMP2 HSPB1 HINT1 FTL MRPS26 CNIH1 GPX4 PHLDA1 CSF1 ATP5F1D ZFP36L1 PIM3 MAP7D1 TRAPPC5 MYO1B REEP3 ARL5A JUND CCN1 ADAMTS1 NCOR1 COL1A1 SPAG9 SOD3 HMG20B PCBP2 RCAN2 NNMT SRPX HYI SDC2 BAG1 MICU2 INAFM1 REV3L CFAP97 HOOK2 S100A10 REXO2 UQCRFS1 LMNA PROS1 TOMM40 CCL2 POSTN UBE2J2 CPE DNAJC1 SCN4B IFITM2 THY1 POLDIP2 ODC1 DEK IL13RA1 CFD KRAS SMARCB1 ATF3 SAP18 YY1 PITHD1 TMEM248 MYDGF ITM2B PDLIM5 AK3 SNX18 LRRFIP1 CCL8 SLC25A39 RGS5 FKBP1A AVPR1A PIM1 H2AJ STUB1 FEZ1 OSTM1 CRELD2 WDR83OS PAIP1 TSEN34 MYH9 UBE2D2 KLF3 RNASEK HLA-C PSMA4 PDIA3 ELAVL1 SRSF9 TBC1D1 CYB5A SERF2 EGFL6 MGLL ZNF503 LRRFIP2 AGPAT2 RCN2 CXCL12 YWHAH KLC1 CAPN2 ETS2 RNF130 DPP7 EPHX1 MRPS21 CAMK1 FAM110B CTSB PNPLA2 DLX5 SLBP ESD LY6E ACADVL FGF7 GTF3A ICAM1 UBA52 MFGE8 CCNL2 NDUFAF8 XBP1 TMSB4X EPN2 RRAD STXBP6 ACAP2 OAZ1 CD47 ANAPC11 PIK3R1 TMEM160 ASAP1 AKIRIN1 SPG21 ZFAND5 CCDC85B SEPTIN4 ZYX C11orf96 SERP1 FHL3 RNPEP HEXB NDFIP1 DNAJB1 ELOB LTBP4 SNX3 ARPC5 EBPL JUNB EIF4A3 CEBPB TNFRSF11B ANXA11 EMD LAMP1 CTSF ATP6V0C PHF20L1 FILIP1L YWHAQ PRDX1 RNF11 CPM ATP5MC2 EFHD1 PPP3CC CST3 HSPA1B NUPR1 CAV1 COL5A2 FNBP4 ACAA1 CH25H PLAC9 GAS6 FAM162B CTSZ CREG1 SQSTM1 EIF4E BACE2 GLRX5 NGFR SPARCL1 TMEM50A ENDOD1 SLC7A2 ZFP36L2 GSN PGLS SEC61G FTH1 PRXL2C REST SKP1 UBE2G1 TFPI LGALS3 PSIP1 NBL1 CALD1 PAK2 YBX1 COL18A1 GUK1 COL6A2 EIF2AK4 CLTB VPS4A MCUR1 AKR7A2 MIMS2 CDIPT NME4 RAC1 MIF EIF3K USP22 CHURC1 CXCL2 MAP3K20 LDHA GRB2 HES4 CCL26 CDC42EP1 SOCS1 PCBP1 HSPA1A RNF187 SELENOW THRA CLSTN2 TMSB10 ACTA2 PRELID1 TMEM47 AHNAK HMGN1 GNPTG HLA-B NENF ARMC10 MAMDC2 ARHGAP10 NPDC1 FHL1 EPN1 HSP90AA1 RAB13 COX5A ESAM IRF1 NFKBIA NECTIN2 CFL2 BCL7B GLUD1 LAPTM4A IFITM3 RRAGA H4C3 APP MAP1LC3A COX4I1 ANO1 NOP10 RASD1 POMP MYL12A SSR4 BTG2 EEF1D SCARB2 CHCHD10 IGFBP4 B3GNT2 TNFAIP3 IGFBP5 CEBPD MRPL41 IDS CRTAP CAV2 UBC CD151 PPP1CC SHARPIN ACTG1 GUCY1A1 PDCD2 DCN RALY HSF1 PPM1G NCBP2AS2 ATP5MF RHOB COX4I2 S100A6 MYL6 SIGMAR1 RNF145 MT2A PI15 C5orf24 H2AZ2 CSRNP1 MTCH1 RAB5IF TSPAN3 NT5C OLFM2 PTOV1 UBB ANGPT2 C15orf61 POLR2L ERH FAM50A MZT2B IGFBP7 COX6C LHFPL6

Column: 41467_2024_46540_MOESM7_ESM.xlsx-SMC2-gene_2
Genes (179): RAC1 C12orf57 NDFIP1 CYC1 GNB2 ARRDC4 PPM1G MARCKSL1 ID4 GADD45GIP1 PGLS COL6A1 DSG1 TPM2 PDIA3 TMSB10 CIRBP PRELID1 SURF1 NFKBIA CDK16 RASL12 FLNA NICOL1 GSTM1 SUSD2 TMEM47 NPDC1 MYL9 ANTKMT RALY MCUR1 FSTL3 YWHAH HSP90AB1 MZT2A HSPA1A RANBP1 PLAC9 PPDPF HYI ATP5IF1 HSP90B1 MRPL41 ITM2B IFNGR2 ARHGAP29 AKR7A2 ISCU EPN1 DNAJB1 NECAB3 ANXA11 FAAP20 RASD1 MZT2B IFITM3 TMEM160 IGFBP4 CLTB PRSS23 SPARCL1 RACK1 EIF4A3 FAU HMGN1 HSF1 HES4 IL6 CRIP1 TGFBI ARMC10 COX5A EFHD1 SPRR1B RCN2 FTH1 CCL19 CCL26 CD248 HSPB6 HMGB1 BAG1 SERPINB3 GSN RELB SFRP2 KLF6 CCDC3 YBX1 CKB LMNA SOCS1 NT5C HAGH GAMT SRSF9 HSPA1B GRINA UQCRFS1 PFN1 MIMS2 UBA52 LDHA IFITM1 CCND1 APOE OLFML2A CAMK1 IGFBP6 CALD1 DEK H4C3 PHLDA1 GUK1 MAP1LC3B RNF187 CHLSN SERPINB4 CSRNP1 CYB5R3 SLC8A1 AGPAT2 CXCL12 METTL9 RGS5 RSPO4 CTSF MMP24OS CST3 CEBPD TACSTD2 B2M SOD2 LAPTM4A CA2 PTMS CAST PSIP1 SEPTIN4 NDUFAF8 PNPLA2 HLA-C LAMP1 GAS6 UBC HSP90AA1 SORBS3 ARL5A SHARPIN RHOB SLC25A1 GPM6B NENF MTCH1 EBPL RAB5IF IGFBP7 RAB13 ADIRF CHCHD10 MYO1B COL18A1 OLFM2 POSTN ATF3 ATP1A1 CRTAP LAPTM4B TRAPPC5 CFD STEAP4 PPP1R14A PCSK1N CCDC85B ATP5F1D NME4 CA4 STUB1

Column: 41467_2024_46540_MOESM7_ESM.xlsx-SMC2-gene_3
Genes (169): TAGLN TMSB4X FHL5 CRYAB CCL26 CCDC85B CALR B2M TFPI COTL1 MYL9 PCDH18 MYL12A CCL8 MYL6 SELENOW CALD1 PODN ATP5F1D ATP5IF1 CA4 JUNB SH3BGRL TGFBI MYH11 EIF5A COL6A1 DSTN CYC1 CPM HSPB2 BEX3 ZFP36 PHLDA1 ZNF385A RGS5 SLC8A1 HSPA2 PPP1R14A TIMP2 UBA52 BAG1 ZFP36L2 ZFP36L1 CAVIN3 SERF2 LGALS1 CCN1 PIM3 SOCS3 MAGED1 CEBPD ANXA11 MAP1LC3A GPNMB HSPA1B CRELD2 GTF3A KDELR2 PRELID1 EIF4A3 YBX1 APCDD1 TIMP1 NENF NOVA1 ARID5B IFITM2 THY1 TMEM160 ACTA2 HCFC1R1 CHCHD10 ITM2B EGFL6 FILIP1L GUK1 CRTAP CAV1 VPS4A TIMP3 NQO2 DESI2 FTH1 LMNA AGPAT2 RBM17 RAC1 UBE2J2 CCL21 HES4 COL6A2 EGR1 MYDGF VCAM1 SOD3 HMGN3 ARLN CXCL12 TPM2 SUMO2 FTL CCL19 NFKBIA H2AJ SMOC2 CCL2 TOMM40 RELB EPAS1 CD59 DCN IGFBP7 FKBP1A UQCRFS1 TMSB10 PTMS ADRA2A UBC NEXN MUSTN1 POSTN CCDC3 FGF7 SDC2 HLA-B IL6ST CNN1 MGST3 C1QBP CLSTN2 TPM1 COL1A2 CST3 IGFBP4 ANP32B PFN1 PDIA3 PPM1G ADIRF SERPINE1 TNFRSF11B SLC7A2 HSPA1A COL3A1 FN1 CYFIP2 GPM6B C11orf96 GADD45GIP1 CYB5R3 ANXA2 GCSH S100A6 MRPS21 SOCS1 C1QTNF1 CTSH PCBP1 SDF2L1 PNPLA2 KLF3 HSPB1 NDUFAF8 LDAF1 RHOB CCND1 OSMR GNB2

Column: 41467_2024_46540_MOESM7_ESM.xlsx-LEC-gene
Genes (477): SLC41A3 SLC22A23 PHF14 CD74 CD163L1 TPM3 TPPP3 DLL4 PSMB3 SF1 GNG5 ZNF385D TRMT112 RAB10 CREG1 ARL4A TSPAN4 CDKN1C RALBP1 PSMA4 IFI27 NUDT4 BAALC HSPA5 CHST15 PYCARD SASH1 CYCS NR2F1 CNTNAP3B IFITM3 CAPZA1 EGR1 MVP SCNN1B PSMA2 MRPL20 S100A6 GNG11 PREX2 BEX4 CCT5 TMSB10 SOCS3 NNMT KLHL4 ACTG1 ZFP36 TUBA1C C1S TSPAN14 AHR PLAC9 JUND TOP1 TMEM100 LUC7L3 MAP4 KPNA2 S100A16 IL6ST FHL2 CCL21 UQCC2 TMEM45A TM4SF18 CCL14 PODXL VAMP2 PHF1 SDCBP PRSS23 NDUFB3 TPI1 ITM2A DUSP1 TSPAN7 PPA1 PPARG CAV2 SUB1 CLU TIMP1 MT2A SEMA3D VWF NRN1 PDPN PTOV1 PHPT1 PRCP NDUFB2 MYC JPT1 SERINC1 MX1 ARID5B ITM2B FXYD6 CAV1 ACTB FCGRT HES1 C1R CDH5 TNFRSF6B ZBTB16 EIF4G1 C19orf53 RARRES2 TNFAIP3 FABP4 PSMB9 ANG ADAMTS5 MRPL51 SERPINH1 BCL2L1 SLC2A3 VSIR BCAM CREM TMEM204 CCND3 CFL1 CISD1 CD99 CD44 TBX1 ATP5MC1 SORBS3 JUNB DSG1 TXNIP PFN1 PER1 LAPTM5 TACC2 SOD2 CALU WFS1 UBL5 FMOD CIB1 TIMM13 TAF7 GSTO1 NDUFA7 FXYD3 ATF3 CST3 UQCR10 RAN SERPINB5 FHL1 DYNLT1 HSPA8 VDAC1 DCD TMT1A NDUFB1 DYNLL1 PXDC1 SAT1 FN1 GIMAP7 CTSD PDGFD RAB13 IER2 NICOL1 HIF1A LAMTOR2 CLDN5 KLF2 GJA1 HNRNPU ABI3BP TNFRSF11A RNF130 CALML5 LTBP4 NFKBIZ CAVIN2 SEM1 SERF2 N4BP2L2 MRPL52 TGFBR2 NME1 CCDC141 CDH13 LY6E CAVIN3 HSP90B1 COX7A2 LYVE1 FABP5 MMRN1 TMOD3 NUPR1 PPP3CC EZR RAI14 RNASE4 SH3BGRL2 RELN PSMB5 PSAP MIF LRRC1 MRPL17 GPM6A AGRN PFDN2 PMEPA1 SERPINB4 FOS TIMM8B SPRR1B PGAM1 ATXN7L3B LAP3 SPHK1 C1orf21 IFITM1 EDNRB TCTN3 OST4 PACSIN2 PLP2 EIF5A EIF3A NUMB SCARA3 PEA15 MICOS10 HOXB7 CLEC2B TMEM98 RCSD1 MFAP4 IFI6 DDX21 CYBA DKK3 BST2 TIMP3 ATP6V1F TMEM167A VAT1 HRCT1 UQCR11 LTBP1 STARD3 GIMAP6 MDH1 DNASE1L3 RBX1 MAOA HLA-DRB1 ACP5 CD46 LMNA FOSB ARPC2 NEDD8 APH1A TMBIM1 DPP4 LAMB2 MDFIC MMP2 TWF2 NR4A1 LMO2 SEC61G ADAM15 ISG20 ACTR3 BAZ1A BAX ITGA6 NT5E H2AZ1 SARAF PKP1 ARPC1B COXFA4 CNN3 ZFP36L1 SYNE1 PPP1CA SOX18 HLA-C GYPC PPM1G F2R COX8A LYPD3 COTL1 SLC25A5 EPHX1 S100A11 PHACTR2 CAPN2 ELOC DDIT4 RNPC3 ANKS1A NRP2 SH3BGRL3 ZFP36L2 HEBP1 PLPP1 NMNAT2 IGFBP7 EIF4A1 LRP5 SNRPG ATP5MG PARK7 ENOSF1 TNXB GTF3C6 SPTSSA ARPC5L ADIRF PALD1 CCN2 GALNT1 TGFBR3 S1PR1 ACTR2 GFUS PPFIBP1 TMX4 YWHAZ LGALS1 HSPE1 CD34 SELENOW ATP5MF KLHDC2 NAMPT SOCS2 SRSF5 PNPLA2 CIAO2B AP2S1 EMCN JUN PDLIM7 MYL6 TOMM6 UBE2A SPARC MTUS1 AKR1C2 RAMP3 NTN1 HCLS1 TXNDC17 AHNAK RNF13 SPTBN1 BLCAP IRF1 LAMP1 CIRBP GAPDH TTC19 ENO1 HS3ST1 HSPA1B CERT1 POMP HMBOX1 LDHA SLC25A36 MYL12B PKHD1L1 MTLN PLXND1 AKR1C3 LDB2 TAGLN2 EIF4EBP1 MYADM CALCOCO2 SGCE DEPP1 ENTREP1 TMOD1 NOP10 ANAPC11 TTN PKM ATP1A1 LRATD1 IL32 CARHSP1 CALM2 CRIP1 CHRDL1 FGFBP1 LRRC15 GNAS DOCK9 SBSN PAPLN HLA-E CDKN1A SELENOP ADGRA2 PLSCR4 ATOX1 SLC66A3 STOM MPDZ PRELP RHOJ MRC1 LGALS3 PPIB OSTC DBI FKBP1A FGL2 IFITM2 HNRNPC DSC3 CNIH1 TXN TYMP PDLIM1 ITGB4 PPP1R15A ANKRD37 AKR1C1 PDE4B HLA-B SEC61B ROMO1 NINJ1 EXOC4 GPRC5B PHLDA2 LRRFIP1 HSPD1 HMOX2 APOD OSBPL1A DPEP2 IRF2BP2 NACA STXBP6 HLA-DRA SUN1 FZD4 RAMP2 PPIA WWTR1 BACE2 HIF3A HINT1 TCF4 MIEN1 SNRPD1 TSPAN5 SRSF3 PNP TBCA TFF3 POLR2L RNASEK EMP1

Column: 41467_2024_46540_MOESM7_ESM.xlsx-LEC-gene_1
Genes (758): HMCN1 LYN NME1 AHNAK HLA-B MZT2B FTL GJA4 SPPL2A CLDN5 SOCS2 NPDC1 MCUR1 C12orf75 ABCG1 LMBR1 ALDH2 EFEMP1 SNU13 PRSS23 SEC61G HAGH RHOC FXYD5 S100A6 SRP14 CCNL2 ESD SPTBN1 MPDZ PHLDA1 MMP24OS TSPAN3 GADD45B SH3BGRL2 HIGD1A SLC25A5 GNB2 UQCR10 RBM17 TMOD1 PALD1 PPIA MICOS10 YBX1 POLR2L PLAC9 UQCRH PPIB TMEM167A EIF4H RBM8A PIK3IP1 FDX1 CAST GABARAPL1 ICAM1 MAP3K8 NDNF MGP PPP1CC GABARAPL2 STXBP6 SARAF PGLS SPTSSA MRPL36 CCT3 ARHGAP29 TPI1 PER1 UACA RBX1 MAP1LC3B CALCRL SPARC CRIP2 HINT1 YPEL2 LAPTM4A SERF2 GALNT1 TIMP1 SYNGR2 NT5E CDKN1C FABP5 TPM4 NAAA GNAS AKR7A2 PROS1 CALM2 PPP1R15A ELOVL1 PYURF ZBTB16 LAGE3 CD47 CCDC80 SSR4 UQCRQ APP ZFP36L1 ACTG1 HEBP2 MCUB RAN GPRC5B ALKBH7 PSME2 ANKRD28 ELAVL1 CNN3 FAM174C ATP5MF RAMP2 CCL14 DBI RCN2 ZFP36L2 CCL21 ATP5MG NOL7 TUSC3 MGST2 PECAM1 ARF4 COBLL1 TNFAIP3 OST4 NDUFA11 COX16 EGR1 ACKR3 SLBP NICOL1 SF3B5 CIB1 AP2S1 SERTAD1 DNAJC1 TSPAN5 BRD9 EIF4A3 SUB1 OSTF1 YWHAZ HPCAL1 ADGRG1 NAP1L1 S100A11 ANP32B SRRM1 DDX39A EPN1 PRXL2C ACTR1B ZNRD2 GCSH UVRAG FOSB CHCHD10 PKHD1L1 H2AZ1 DYNLT1 METTL9 TMEM255B EIF2AK4 PTPRA LY6E MPST PTPA MYL6 LAMTOR2 PPP3CC MYOF CNIH1 PSAP UBE2A MRPL17 FHL3 RDH14 ARPC1B LHFPL6 ADGRL4 FTH1 CTHRC1 SARNP EIF3F PSMA1 GADD45GIP1 ZYX S100A4 FOS GUCY1A1 CLTB TRIR TOB2 KLF3 ARL5A C17orf58 TNFRSF11A MRPL41 TBCA CST3 COTL1 TJP1 CSRNP1 SRD5A3 JAK1 FKBP1A IER3IP1 ASAP1 JUNB FKBP4 B3GNT2 UQCC3 NOP16 UQCR11 SORBS3 HSP90B1 FGL2 RAB13 MTLN PRELID1 MARCKSL1 CYCS VIM KDELR2 SCNN1B H2AJ RNF130 SNRPD1 GTF3C6 CARHSP1 GAS6 SPG21 ADIRF NUDT14 COX14 YPEL3 PGM5 STAB1 CKLF HSPE1 NCOR1 RAB4A SNX9 RNASEK AP1S2 GNPTG HSPB8 SPR PHPT1 B2M SLC25A39 VPS29 HEXB TRMT112 FILIP1L GINM1 IGFBP4 MTCH1 NNMT TRIAP1 SKP1 SPCS3 PTMS HMGN1 SERP1 CD9 ATOX1 LSM5 GTF2H5 SRSF3 BRI3 LTBR NAMPT MYDGF SPCS1 HSP90AB1 MGST3 COPS8 ADIPOR1 ERRFI1 PLP2 BOLA2 RAB5IF PHF1 IGFBP5 CFL1 ARID5B HSPD1 COX7A2 MEF2A STUB1 IL32 TTC19 POMP SUMO2 AK1 EPHX1 HNRNPC NSMCE4A SPHK1 TPM3 EFCAB14 ACAP2 HES1 POLR2K UCP2 SURF1 LRRFIP1 ITSN2 PNPLA2 COX5A JPT1 NIPSNAP2 PSIP1 COX7B MYL12A ZFYVE21 CFAP97 ATF3 RNASE4 JUN SNX3 CTSH HES4 CCDC85B DDX21 PPARG RHOD OAZ1 HSPA5 SPCS2 HNRNPUL1 PLAUR GYPC HIF3A POLR2F NUCKS1 TMEM160 MRPS26 ENY2 FOXP1 MAGOH ARPC5 SLC25A1 WFS1 XBP1 SCARB2 TOMM40 IER3 CAV1 DCTN2 KAT8 ATP5MC1 CYB5R3 TXN GPM6A IDH2 TMEM100 SYNE1 ELOC P4HA3 NR4A2 KPNA2 CCND3 MRPL27 SMOC1 NTAN1 ANXA11 FNBP4 CHRDL1 H4C3 DEK XRN2 SH3BGRL3 TNIP2 LAMP1 TUBA1C CCN2 GRB2 IFNGR2 SPAG9 LTBP4 SSBP1 TIMM13 ID1 PSMA2 ZDHHC3 AKR1C1 UBE2D2 RCN1 C5orf24 ANAPC11 LAMTOR4 CALU KLF2 NDFIP1 WDR83OS MBP VAMP2 FXYD3 FAM50A ERH GTF3A MTUS1 CCDC124 CTSF VSIR PDE4B TXNDC17 VAMP5 THEM6 NUTF2 IL6ST S100A16 RAI14 HMG20B MPP7 TRAP1 GLRX3 ATP6V0C UBE2L3 MOB4 TGFBR3 MMRN1 AKR1C2 VMP1 SEM1 ENDOD1 PPP3CA BTF3L4 LDHA FNTA SMYD2 ZFAND5 LRMDA DYNLL1 MRPL51 SEC11A APOD HRCT1 RELN H1-0 SERPING1 ANGPTL4 DKK3 NDUFC2 UBA52 C1QBP TGFBR2 ATP6V1F PSMB1 MBOAT1 ATP5F1D RHEB CAVIN2 PNP RAMP3 UNC5B SOX18 AK3 NUDT4 HYI RRAGA EMD SEMA6A ATP5PF VAT1 SNRPC MED31 HS3ST1 SON BTG2 ATP6V0E1 PRDX1 EIF4A1 PLCG1 CDIPT SEC61B RAPGEF5 CALM1 ATP5MC2 TRAPPC5 UBE2E3 NDUFAF8 MGAT1 PDIA3 HSP90AA1 HOXD8 C1orf21 AGPAT2 TMEM14A NME4 SSU72 NRP2 TMEM204 PPDPF NRN1 COA3 MRPS34 ZFP36 C15orf61 DAP BZW1 TNFRSF12A LYSMD2 SLC66A3 BACE2 CLU PSMA4 PLPP1 KLHDC2 KLF6 SH3BP2 SAP18 PPM1G COX6A1 LRATD1 PDPN MOCS2 CDKN1B SLC24A1 DNASE1L3 SRPX PAK2 ELN TBC1D8 PRELP SMARCB1 LAYN PITHD1 GRINA FXYD6 MGLL HSBP1 HP1BP3 SMAD9 TUSC2 P4HB CREM SEPTIN9 PSMB4 NDUFA13 SBDS TMEM50A FOXC2 IRF1 GAPDH CAMK1 SELENOW CFD TOMM5 KLF4 CAPN2 PIM3 SELENOP NDUFS5 CD59 ARF5 COA4 MYL12B NAPRT HYAL2 HEBP1 CREG1 CMTM3 CMTM7 PFN1 SRRM2 ARL6IP4 SNCG YWHAH HHEX RANBP1 VPS4A FBXO17 PARVB BTG3 PREX2 SMCHD1 NCBP2AS2 RNF187 FHL1 AFG3L2 POLR2J NSD3 CDC42 UQCRFS1 SERPINB4 SIRPA PSMA3 RCSD1 CXCL2 JKAMP CLEC2B ADAMTS5 ISG20 NDUFS8 OSBPL8 RAB11FIP5 ETS2 MSRA NOP10 REEP3 MRPS6 SHARPIN CISD1 LSM14A NOP53 ACTN1 LY96 ARL4A BAG1 RNF11 CLIC1 HSPB1 NDUFA6 PARVA C19orf53 SOCS3 LGALS1 IFITM3 KTN1 PODXL ZNF580 SEMA3A CNIH4 SNRPG SF3B6 COX8A FAAP20 EDF1 TOMM6 NR3C1 PSMB3 TMX4 ACTR3 RAB11FIP1 IFITM2 RHOB BAALC C1R C11orf98 COX6B1 TC2N DESI2 UBE2N POLDIP2 AFAP1L1 PMP22 TLE1 CAPG FKBP9 RNF115 TIMP3 ACADVL CIAO2B EPN2 BANF1 TNFSF12 DPP7 BCAM GPR146 FBXW11 CNBP EIF4E CEBPD CTSZ ABI3BP GTF2IRD2B SRSF9 ITM2B RNF145 PDCD2 HERC2 ENO1 CD302 TPST1 NDUFA7 RB1 ID2 COX7A2L JCAD MIMS2 RPA3 COX4I1 MAP1LC3A RECK MRPL20 LMO2 IGFBP7 NEDD8 FCGRT PAIP1 CD55 TFG TGFBI ISCU FAM174B LAMTOR5 LYAR EIF5 PTOV1 LAPTM5 TXNIP JTB SF1 PEA15 CIRBP LRRFIP2 RAC1 LTBP1 PSMB5 ARMC10 MFAP2 CAPZA2 RAB11A RGS16 MZT2A NDUFB2 NFKBIA ATP5MC3 IFI16 MSMP CRTAP STMP1 GSTO1 ODC1 KRAS TNFRSF6B HSF1 METTL26 PSMB6 CYC1 CAPZA1 GUK1 NR4A1 SQSTM1 CCT8 HLA-E TMSB10 TFDP2 OSTC PFDN2 MIF EBPL BCL7C NFE2L2 AFF1 RAB32 NHP2 PPP1R2 NFKBIZ

Column: 41467_2024_46540_MOESM7_ESM.xlsx-LEC-gene_2
Genes (180): TM4SF18 CALCRL GUK1 MMP2 HSPB1 MTCH1 GADD45GIP1 NUCLEOLIN TNFAIP3 FN1 MRPL41 CDH13 TNFRSF6B ICAM1 SMYD2 COL18A1 TRAPPC5 IRF1 FOS DSG1 SCNN1B HSPG2 PHLDA1 CFD PIM3 RAB5IF CISD1 SOD2 JUND CARHSP1 DDIT4 ANP32B OST4 FAM174C GAS6 GFUS NINJ1 MPG IER3 MMP24OS YBX3 ITM2A SERP1 NT5E NACA CXCL2 DUSP1 PTOV1 PALM PARVB MAFF PDLIM3 REX1BD STUB1 NFKBIA TACSTD2 CTSZ YBX1 LMNA AKR1C2 COTL1 HMGB1 TTN SOCS3 SLC2A3 BCL7C CST3 ZBTB16 SELENOM BHLHE40 YWHAH SERPING1 PRELP EFEMP1 IGFBP4 CHCHD10 EBPL CD34 MYL9 SNX3 SEPTIN7 SAT1 RAMP3 CD99 PPP1R15A ATP6V0C TRIR KANK3 MZT2B SRPX PDLIM1 ADIRF GADD45B MARCKSL1 RAC1 CEBPD EGR1 CCL2 MPST ATF3 RHOB SYNM CCDC85B NDUFAF8 MAP1LC3A COXFA4 GAS2L1 PTMS GNB2 HTRA1 HES4 FABP5 HSP90AB1 FSCN1 JUN IER2 VKORC1 NR4A1 BACE2 NICOL1 SQSTM1 CYBA C1R LGMN FOSB RNF187 CHRDL1 NTAN1 CALM1 CLTB ATP5F1D COL6A2 TXNIP CRIP1 CSRNP1 FTH1 NFKBIZ XBP1 IFITM2 LY6E RAB31 PNPLA2 H2AZ2 KLF4 C1S IFI6 LRRC15 TGFB1 RELB S100A4 PHLDA2 ZFP36 CNKSR3 PNRC1 BAG1 FAAP20 HLA-E PFN1 GJA1 SEMA3D CDKN1A CCN1 PRELID1 DBNDD2 PPDPF ELAVL1 IFNGR2 CAVIN3 CAV1 IGFBP7 MYC PPP1R2 BTG1 RARRES2 COX5A TMEM98 TPPP3 JUNB CDC42EP5 MYDGF

Column: 41467_2024_46540_MOESM7_ESM.xlsx-LEC-gene_3
Genes (214): PFN1 SAMHD1 PTOV1 GNG11 MRPL41 FTL NICOL1 GNAS OAF JUNB AKR1C2 CAVIN2 CCL27 ROBO4 LRP5 NUDT4 DNASE1L3 SGCE CD81 FGFBP1 GADD45GIP1 CALML5 FCGRT RAMP3 LDB2 FMOD ITM2A SOD1 MAP4 TPM4 HSPA4 DDIT4 CDH13 ANXA2 MMRN2 ZFP36L2 CDC42EP3 ACTR2 LOC102724594 CNN3 SNCG ART4 EMP1 TBX1 FABP4 CHRAC1 IER3 S100A10 C19orf33 EIF5A TNFAIP3 ZBTB16 SELENOF CTSL OSBPL1A TMEM59 EPHX1 MYO5A PPA1 STING1 TM4SF1 GGT5 BACE2 CTSF CAV1 NFKBIA HLA-DPA1 NUPR1 SPSB3 TUBA1C FABP5 PRELP ZFP36 PLSCR4 CSTA PIEZO1 TMEM204 LMO2 IGFBP7 LYPD3 LDHA MGP ARL4A H1-4 PYCARD HLA-C DSG1 SOX18 HIF3A H2AJ S1PR1 WSB1 NFE2L2 ANG TIMP1 PHF14 GOLGA4 FXYD6 IFI6 IFI27 VAMP5 TFF3 LAMB2 SH3BGRL2 VWF NHERF2 HNRNPA3 TIPARP TMT1A HYAL2 GPM6A NFKBIZ CD74 CHST15 GRN ATF3 TMEM35B NUCLEOLIN CCL14 RNASE4 GIMAP7 IL32 EIF3J TP53I11 HMGCS1 FXYD5 HRCT1 YWHAZ APP CAST EGR1 ENTREP1 RFTN1 GAS6 LTC4S EEF2 TGFBR2 CD44 NR4A1 PHLDA2 SDCBP SLC2A3 SRPX LRRC1 TMOD3 FTH1 CAPNS1 LY6E EPHB4 CRTAC1 HIF1A NAXE VPS35L MGST2 FHL3 S100A6 PER1 HID1 BTG2 PPP1R15A GTF3A CD151 LYVE1 HSPA8 COXFA4 PDIA3 PPM1G DKK3 COX5A IGFBP5 SCNN1B NXN ACTB CLU TMBIM1 CD9 HNRNPU RGS16 SPRR1B SERPINB5 TXNIP TIMP3 MMRN1 ITGB4 AGRN JUN LGALS3 FOS STOM PXN CCDC80 SBSN HLA-E CCN2 ZFP36L1 CALML3 RARRES2 PRELID1 TIMP2 LAPTM5 CHRDL1 HLA-DRA CD59 CHD1 SHANK3 PLPP1 HSPA1B BORCS7 FOSB TNXB TMEM205 PLXND1 DSC3 TXNDC5

Column: 41467_2024_46540_MOESM7_ESM.xlsx-BEC1-gene
Genes (357): EEF2K BTG2 BRK1 CNTNAP3B POLR2L PDIA5 AKR1C3 ENY2 RNASEK FTL GSN COL4A1 HLA-DRA FTH1 SLC3A2 CYP1B1 SRSF5 MTUS1 L1CAM IER2 ATP5MF PIK3IP1 FZD4 IRF1 CCL23 NDUFB3 PPL SLC2A3 AKR1C1 HLA-DQA1 HLA-DPB1 IGF2 GBP2 SBSN GTF2H5 DNMT1 AKR1C2 BCAM SNRPG ANAPC11 LAMA3 BTG1 HLA-E SLC6A6 ANXA2 CRIP1 DUSP6 GIMAP6 CCN2 ATP5F1E TSPO LGALS1 C1QTNF1 NDUFB2 CH25H NACA FNBP1L EBPL COX7A2 CBR3 ENPP2 SOD2 MRPL17 SLAMF1 NR2F2 DYNLL1 CEP112 ARHGAP29 CCL15 SELE ARPC1B AFAP1L2 STC1 ATP5MG FOS HSPG2 C1orf54 UQCC2 CLU TOMM6 ANKRD29 SGK1 ODC1 EPAS1 COX8A CLDN5 MICOS10 CAST NDUFS5 PER3 SYNE2 ICAM1 SELENOP LAMC2 CD59 TIMP1 ACTB IFI44L CIMAP1B HSPA1A HLA-DRB1 EGR1 EMP3 PSIP1 MIF PECAM1 SCARB1 LUC7L3 MYL6 BCL3 FKBP11 TNMD ABL2 CALCRL GIMAP7 RAN PSMB8 SUB1 RAB13 HLA-DPA1 HOXB7 TIMP3 SKP1 HIGD1A DSC3 NNMT MX1 TIAM1 DSG2 MRTFB UACA CD74 DNASE1L3 CLIC2 ST6GAL1 EBF1 VAMP2 VAMP5 IL6 DNAJA1 HIF3A DEPP1 TGFBR3 BAG3 SPRY1 ABRACL SERF2 LYPD3 PLK2 B3GNT2 PSMA7 SEC61B SOCS3 IGFBP7 MRPS6 APOD HLA-C CALCOCO2 IL6ST HSPD1 COL17A1 CD44 SLC38A2 IFIT1 IGFBP4 MYC DUSP1 TPI1 PDLIM1 SPTBN1 LY6E CAVIN3 NFE2L1 MYL9 S100A11 LCN6 LITAF JUP UQCR11 SERPING1 FCGRT HLA-DQB1 PHF14 SEC14L1 THSD7A LIMS1 CNIH1 TNFRSF6B PSMB9 DUSP23 ATP6V0E1 DDX3Y SEC61G MMP28 HLA-B AOC3 MPZL2 PTGDS FABP4 PPIA THBS1 IGFBP2 CCND1 TINAGL1 SELP MAP1LC3B IFIT3 COL15A1 TXNIP RAI14 CCND3 CRTAP PKM CRIP2 TOMM5 SYNGR2 PER1 ZRANB2 TUBA1C NOP53 ADAMTS9 ZBTB16 MYLK FOSB CYBA PLPP3 NPDC1 ITM2A PPIB SRSF3 NR1D1 PIM3 HLA-A TSC22D3 ATP1B3 SMAD1 EPHX1 PDE4B ID3 HMGB2 COX6A1 TXNDC17 GPR146 SLCO2A1 TRMT112 IL32 VCAM1 SERPINB4 MYL12B CTSH PRCP LMCD1 ANKRD37 CST3 SLC25A5 HLA-DOA ITGA6 CD63 SRGN CNIH4 GBP4 PFN1 VEGFC AP2S1 G0S2 CFL1 HLA-DRB5 VDAC1 SPRR1B GPX3 RBX1 VAMP8 FAM13C CPVL BACE2 AHNAK HLA-DMB CAV1 B2M C1orf21 FKBP1A PLAT SH3BGRL3 MAFF NME1 GSTP1 TSPAN7 VIM SNCG TCIM NUPR1 CAVIN2 CD14 KLF4 SPARCL1 S100A16 ITPRID2 PRDX4 LIFR GBP1 NRN1 GIMAP5 WNK1 DSG1 POMP SUN1 PRMT1 IFITM2 CD34 MYO5C MGLL MDK CCL2 JUN UBD OSBPL1A COL4A2 ZC3H12A LGALS3 ITGB4 FRY HSPA1B UQCRQ CADM3 IFI6 NDUFA11 EGFL7 HLA-DMA RAPGEF3 RHOB TM4SF1 HOXB6 KLF2 SLCO4A1 VSIR ENO1 BST2 STARD3 NFKBIZ MRPL51 ADGRA2 OST4 LRRFIP1 NAP1L1 C1R NFKBIA S100A10 UBXN1 TUBA1B CTSC APOL3 PTPRK PHLDA1 MAP3K8 CALML5 FKBP9 PAXX
